Paper: PMC12623788
Gene lists read by software from the paper's tables and supplementary files (Rummagene). Names were converted to human gene symbols, whatever the organism studied; row order is not kept.

Column: 41598_2025_25116_MOESM1_ESM.xlsx-分群依据-gene
Genes (75): ACTG2, ADGRL4, AIF1, CAV1, CCDC80, CD14, CD163, CD19, CD1E, CD300E, CD3D, CD4, CD68, CD79A, CD79B, CD8A, CD8B, CFD, CLDN5, CLEC4C, COL1A1, COL1A2, COL3A1, COL6A1, COL6A2, CPA3, CST7, DCN, FBLN1, FCGR3A, FGFBP2, FLT3, GNLY, GZMK, H2AZ1, H4C3, HBA1, HBA2, HBB, HLA-DQA1, HLA-DQB1, IGFBP5, IL32, IL7R, IRF4, ITLN1, KIT, KRT18, KRT19, KRT8, LILRA4, LMOD1, LUM, LYZ, MGP, MS4A1, MS4A2, MT1E, MYL9, MZB1, NKG7, PLD4, PPP1R12B, PRF1, RBP7, S100A8, S100A9, SDC1, STMN1, TOP2A, TPM2, TPSAB1, TPSB2, TYMS, VWF
